Paper: PMC11531546
Source: Rummagene, which extracts columns of genes from supplementary tables. Genes are given as human symbols even where the study used another organism, and not in the table's order.

Column: 41598_2024_Article_78073.nxml-Table_2-Target
Genes (5): CNTF DLG4 MBP NTF3 SYP
